Paper: PMC13759312 (part 2 of 3)
Gene lists read by software from the paper's tables and supplementary files (Rummagene). Names were converted to human gene symbols, whatever the organism studied; row order is not kept.

Column: 41551_2025_1584_MOESM3_ESM.xlsx-Table_S2-1-Unnamed_1
Genes (1496): SORT1, VKORC1, TOR1AIP1, SCFD2, BMPER, LMNB1, UGGT2, TGFBI, LONP1, NDUFV3, CHMP6, ITIH2, P3H2, USP30, SFXN1, ANXA5, MRPS9, TBC1D15, TTC13, RHOT1, MYDGF, NDUFA13, NDUFA9, CHCHD1, SENP6, ATL2, FCGRT, MCFD2, PDCD1LG2, NCLN, SLC31A1, SLC35F2, MMP14, HSD17B7, UBR2, CDIPT, NDUFS1, HSPA6, ABCB7, MYO5A, FAM3A, SYPL1, TARS2, GATC, MTERF3, ACAT1, CADM1, MFF, GLRX5, SQOR, AGPS, PON2, NECTIN2, FDX2, TMX2, PTPN1, NAT14, CERCAM, RFC2, RIOX1, CDS2, TOE1, CNPY2, PMPCB, CLPX, NDUFS3, KGD4, PCDH7, ECH1, SFT2D2, ERAL1, GBA3, SAMM50, CKAP4, RANBP2, NDUFB1, SLC35E1, PLPP6, CEP128, TMEM65, FLRT3, APOBEC3C, PNPLA8, YARS2, TCIRG1, LRCH4, SARS2, SEL1L, ACSL3, PCK2, DAD1, FASTKD1, TIMP1, CIT, ALG5, MAPK15, ASPH, MRPS27, IGFBP5, PEX14, SELENOM, DGKE, TXNRD2, GADD45GIP1, LRRC59, TOR4A, GUF1, ATP1B1, UFSP2, TEAD1, SPG7, QSOX1, TMX4, MTCH1, FAHD2B, UBB, HSD17B12, IDH3G, LPCAT3, TXNDC5, WDR12, SLC38A2, GPHRB, FAM3C, ATP1B3, NUP107, ISCA1, HBA1, TUFM, NDUFS4, NDC1, BIRC5, CAPN5, C1QBP, RER1, ENTHD1, PHB1, NUP160, SDHA, ITGA3, NDUFA6, SLC71A2, MCEE, EARS2, NUP62, EPHB4, ERH, PRDX5, HCCS, LYRM7, ICMT, IGF2BP1, PNKP, SETDB1, TMED2, CHPT1, GNAI2, MMAB, SDCBP, GPX3, ZFPL1, DERL2, CEBPB, NDUFB6, ZDHHC20, SLC2A3, SLC25A5, GPR107, SLC25A1, RTN4, ALDH3B1, FUCA2, ANLN, SCCPDH, LPCAT1, EMC1, RDH10, TACO1, HNRNPF, BSCL2, P3H1, PTDSS1, HDHD5, RTN3, FASTKD5, NIP7, PTGES2, PPP4R3B, CCDC51, ENTPD7, TMEM70, ARMCX3, MAP1LC3B2, STOM, CDH2, COL6A3, MRPS30, SLC20A1, GOT2, PDHB, MRPL53, ACADSB, TOR1A, RDH14, CGAS, SPCS3, LOX, P3H3, TBC1D31, TMED1, ELOVL5, NIPSNAP3A, PIGS, SNAP47, ADAM15, ITGB6, PI4K2A, TOR1AIP2, TACC1, MCAT, DIPK2A, PITRM1, GNB2, AUP1, PTAR1, HBB, MRPL48, PPTC7, ACOT13, ERLIN1, DSC3, HACL1, RRAS2, TPST1, LPCAT2, CRTAP, DNAJA3, ARL8B, ITGA6, MECR, MYL6, POGLUT3, TMED3, ANKRD18B, HSD17B4, MYOF, SCARB2, PITX2, POGLUT2, CYB5A, CYB5B, ADAM19, SEC61B, OGFOD3, BCKDHB, LYRM2, SYT11, RAB5C, KIF11, RAB9A, ACOX1, SLC37A4, P4HB, TRPM4, PCCA, APOA1, TBP, POLDIP2, MRPS14, FN1, TIMM50, APOBEC3B, PDIA6, GNG12, RAP2B, STOML2, ORMDL2, ERO1B, CYB5R1, GPAA1, COL16A1, OSGEPL1, H3-7, TM9SF4, C9orf72, RAB2A, GBA1, POMGNT2, SNTG2, FKBP10, TNIP1, CHUK, PPIF, LEMD2, SLIT2, POLR2C, TOP3A, POGLUT1, FTL, MRPL55, MRPS17, PGRMC1, KYAT3, MARS2, IL6ST, UHRF2, MICAL2, DHRS4, DHX9, IMP4, ACOT1, TIMM44, PDSS2, MRPL1, SMURF2, MIA3, AJUBA, SGIP1, UGCG, RRM2, ITPR3, HLA-C, TRAM1, MXRA8, PDE12, ISOC2, SDHD, SMPDL3A, ESYT2, FUT8, PHACTR4, FBXL20, GCDH, EPHB3, CLCN7, LGALS3BP, ARG2, CD248, ELOVL1, MRPS22, HINT2, F5, DCXR, CLCN3, CAMLG, SLC5A6, ZW10, ETHE1, IDH3A, STIM2, LMAN1, RAB3B, TM9SF3, SV2C, SEC11A, SLC25A13, SLC25A3, ITGA2, MRPS25, BSG, SAR1B, PTDSS2, DEGS1, SSR4, PTGR3, MBD2, PIGW, NDFIP1, THBS1, PIGO, COX15, ATP5PO, RSAD1, UTP4, PNPLA6, BTNL8, SRP19, CDK5RAP2, PDCD6, BNIP1, PRXL2A, MICU2, SQLE, CRIM1, BET1, CRBN, ENTPD4, CHP1, MRPS18A, NARS2, SCAMP3, UBAC2, GPX1, OXA1L, POMT1, PDK2, MCCC2, ROMO1, BPHL, SNX6, VKORC1L1, COX6B1, PDP1, GSN, DNAH11, ABCB8, EDEM1, DCBLD2, CHSY1, MTHFD1L, WFS1, ENPP1, SEC61A2, PRSS12, MRPS5, NT5DC2, HMOX1, LPGAT1, BRI3BP, EIF4A3, RAB3A, IKBKB, HSPA13, MTFMT, RRAS, MRPS16, NDUFS8, RPN2, CDYL2, C8orf33, CFAP69, GLYR1, FPGS, POLR2J, ECSIT, CNTNAP1, SDF2, MRPS11, CPT2, STX8, NUP93, MYO18B, NDUFAF4, ECI1, DNAJB4, IARS1, ACAA2, ARMC6, ATP5F1B, ATP5F1A, SSBP1, EMC2, OPA3, ACVR1, ATP6V0A2, TMEM109, C8orf82, STEAP3, GALK1, MRPL14, ADAMTS12, BACE2, NKIRAS1, NDUFA11, GALNT2, P4HA1, ACBD5, ITM2C, DAGLB, TRMT10C, CDCP1, VRK2, DCAKD, LEMD3, DHRS7, ERGIC1, TMEM205, CLEC11A, IARS2, SOD2, FASTKD4, NME4, PARP4, MIA2, TIMM17B, GLS, ULBP3, TATDN1, SEC22B, RAB3D, TMX3, SERPINB8, BCR, RETREG2, TRAPPC8, TFAM, APOE, SLC15A4, NRM, MCM7, CENPV, RMDN3, SLC12A4, CNEP1R1, LAPTM4A, ATP5ME, FAS, SLC38A12, MKI67, NIPSNAP2, TSPAN15, ATP1A1, KIF19, SEC11C, HSPA9, SERPINE1, PGAM5, RFC4, APP, SLC35A4, NCAPG2, TRIM59, TAP1, TBC1D10B, ABHD12, YBEY, RHOT2, DLAT, EMILIN1, BCKDHA, UBE2D3, UBE2G2, ODR4, C19orf25, FXN, RAB8B, SLC25A17, COX5B, YIF1A, DSG2, SCO1, ALDH4A1, PIGK, INPP5K, NCOA4, HSP90B1, MRPL49, MRPS34, CRAT, KIFC1, HSD17B10, ATP5MJ, HADHA, ATP6V0D1, DGCR2, MAN2A1, WLS, OTULINL, SLC1A5, TCTN3, SLC25A11, PRSS23, ITM2B, NUP153, HSPA5, MTCH2, RELL1, ABHD11, HK1, MED10, ALG3, FARS2, EPHX1, ACO2, USE1, NME3, TMT1A, SLC12A9, ALG1, ATP5PD, SUPV3L1, C2CD2, GATB, RPN1, POFUT1, ANTXR2, PRPF6, SLC27A4, KPNA2, QRSL1, ATPAF2, ERO1A, EMC3, RNF121, RINT1, EXTL2, CTDNEP1, AHCTF1, KTI12, MTHFD2, CAPNS1, ALDH9A1, GNAI3, ALDH2, MFGE8, PDK1, PTTG1IP, NUP35, ITFG1, ZMPSTE24, OCIAD2, TUBA4A, FAP, ALAS1, PHYH, SLC33A1, COA1, ETFB, TRHDE, SLC35B2, LAMB1, XXYLT1, DNAJA1, FSTL1, RAC2, DNAJC10, FBXO17, TBC1D20, YME1L1, MRPL3, ZFYVE1, PCYOX1L, SLC5A3, MYL6B, MICALL2, TSPAN6, RAB13, ADAM10, MRPL40, CCDC86, MRPL23, RAB14, GK, SPRYD4, HMCES, FKBP11, MACROD1, NDUFV2, LYSMD3, PREB, MAIP1, MRPS18B, DNAJB14, ATRIP, GNAI1, CPNE1, GNPTAB, DDX28, ANKS3, RMND1, HIRIP3, AAAS, TET1, OTUD5, KDSR, RAB1A, SLC17A5, FKBP9, TMEM263, FBLN1, EMC10, LETM1, MCL1, PIEZO1, CSGALNACT2, XYLT2, ECI2, MIEF1, ATP2B4, NCAM1, SEC61G, URB2, ANXA2, KIF18B, PHB2, SVIL, CARD19, PLK1, VPS13A, CCDC90B, MACO1, B3GNT2, TM9SF1, PBXIP1, SUMF1, PLXNB1, DARS2, GLIPR1, VCAN, SMPD4, IKBIP, ZC3H11A, DGAT1, C4A, EMC4, HAUS7, CNIH4, ATP5MK, MLEC, MOGS, TIMM23, TECR, PLOD1, HNRNPA0, ELOVL6, D2HGDH, NCEH1, GDE1, GOLGA7, CLDN11, LRP10, RHBDD1, RETSAT, ABCC10, PNPLA4, ENDOD1, ANO10, JMJD1C, MGAT2, THEM6, MRPL27, ACOT8, OSTM1, ARMCX1, RAB11B, SURF1, SUN2, REEP4, COQ3, DNAJC3, EIF2B3, ALCAM, TUBA1C, STAMBP, ALKBH1, TMEM200A, MYO1C, FASTKD2, RABAC1, TIMM21, LUZP2, UGGT1, HTRA1, CALCOCO2, LRRC8E, SPON2, RARS2, RAB11FIP2, GPT2, MRPL21, DUSP23, CEP55, ENTPD6, FDXR, B4GALT7, ALDH1L2, TOMM70, DNAJC1, AGTRAP, PDIA3, BRK1, GALNT7, ST3GAL2, LOXL2, CXCL6, MRPL47, NIPA1, NRP1, CYP51A1, ARL1, SIGMAR1, HTATIP2, SACM1L, SFXN3, PDHA1, DBN1, LAMP1, SLC71A1, SLC7A5, GANAB, MGME1, ATP5F1D, NDUFB9, ERG28, RABL3, COX7A2L, BOLA3, HSD17B11, CNST, ALDH18A1, MESD, PPA2, AGPAT2, MARCHF5, LRRC17, TMLHE, OXSM, MRPL4, TMEM217, ATP5F1C, MIMS1, SLC9A1, TXNDC12, PTPRD, JAM3, PPIC, CUL7, MTMR1, GSTK1, EBP, TMED7, SNX19, NUP205, ECHDC1, TFB1M, VDAC1, PLPP1, BPNT2, MINPP1, KIAA0825, MRPL45, SLC39A11, HRAS, UFL1, ATP11B, TMEM214, SLC25A15, VMP1, FTH1, CD55, ZNF384, ADAM9, TOMM5, PGRMC2, MFN2, C12orf75, CDC50A, CYB5R3, TRIM23, GXYLT1, PBLD, KIF23, COQ5, MRGPRF, COL6A2, ST7, MRPS28, ABHD16A, CDK5RAP3, POLG2, ARF4, MRPL13, GPX7, ZBTB38, NDUFS5, ARF6, PML, TFB2M, DNAJC11, ATP5PB, PPP4C, IGFBP3, THY1, SLC30A5, SUCLG1, GLUD1, TOMM40, ODF2, SEC61A1, KIRREL1, SLC3A2, ADAMTS4, TNFRSF10A, TIMMDC1, MALSU1, TIMM22, SLC38A1, CINP, OXCT1, AURKB, LRRC1, MRPL58, DERL1, COLGALT1, NAGPA, MYL9, ERBB2, MRPL24, MATN2, POM121, ANXA3, FNIP2, YIPF4, NUP155, MRPL50, MACROH2A2, ATP5MG, ALB, FBLN2, KEAP1, ISCA2, OAT, SPOCK1, TMEM101, CLPTM1L, TMEM245, SLIRP, ATP9B, LMBR1L, NUP50, AGPAT1, ALG2, IGFBP7, TGFB1, SMC4, IER3IP1, LRRFIP1, PHKB, NDUFV1, MRPL19, MGST1, PUS1, MRPL39, NUP133, APMAP, CPOX, MTX1, ATAD3B, ANXA7, BCKDK, PYCR2, COQ8B, EMC8, SLC4A2, RAB8A, XPR1, RBMX, ALAS2, GPRASP3, RAB22A, UQCRC1, RAB7A, TRPV2, EEPD1, CAMK2D, METTL9, SDHB, SLC30A1, STIM1, SELENOO, DLD, DLST, AGPAT5, CARS2, TPRG1L, PIP4P2, UBE2J1, NENF, CCDC134, SLC1A4, TK1, CPT1A, PTRH1, HPS3, PDP2, NUP85, ACAA1, OBSL1, MYH10, RIDA, RAB5A, EOGT, HSPE1, ETFDH, SERPINC1, INTS5, SYVN1, SLC25A6, CYB561, DNAJC16, PLOD2, CPD, ATP6V0E2, SLC12A2, CEP95, ITPRID2, SLC25A24, ATL3, VDAC2, MGAT1, PLAT, ACAD9, AGPAT4, MAFF, IDH3B, ITGB1, ERP44, RAB1B, FAM20B, DDRGK1, LNPEP, SELENOT, CAV1, PPP1R37, HACD3, TMEM201, NFXL1, CLU, RCN2, SLC25A4, PEX3, CYP2S1, CAVIN3, FITM2, OSBPL3, BAD, RAB10, RAB18, NDUFB8, MRPS23, NDUFAB1, HSF1, RGS19, TMEM165, UQCR11, YIPF5, FZD6, SIRT3, TRIT1, CS, NID1, TMEM209, S100A10, PNPT1, TOMM22, DNMBP, MRPL9, IRS2, OGDH, ABHD10, MYO10, CD44, GGCX, CNPY3, BCL2L13, AFG3L2, TMEM161A, TELO2, MAN1B1, METAP1, NIPSNAP1, TSPAN10, NDUFB10, P4HTM, ITGA5, ATG9A, P4HA3, TAPBP, TMX1, HSDL2, ALDH7A1, CLPP, DPY19L1, MSRB2, LETMD1, STX6, DHDDS, EXOG, PRAF2, RP2, GPC1, ECHS1, ACSF3, NOTCH2, SLC38A10, LMAN2, MRPL46, SLC25A12, SLC9A6, SLC25A32, HFE, PDGFRA, DBT, GINS1, TSTD1, TMEM47, RAB32, SLC25A10, BAX, AFG2A, POMK, ARHGEF7, GCNT1, STX16, VAPB, FOXRED1, DUSP11, ITPR2, MRPS6, PEX11B, NCSTN, SCAMP1, HLA-B, CXCL1, XPNPEP3, SPTLC1, ABCB10, BCAP31, HM13, MRM3, MGARP, KIFAP3, PISD, RAB11FIP5, NDUFA10, MED30, RETREG3, TRAPPC12, GALNT1, CD59, MIPEP, MRPS10, SLC25A25, SECISBP2L, GPX8, ACOT9, ANXA1, FAHD1, CSNK2A2, TEFM, NUP88, NDUFS2, GJA1, NDUFA8, GRAMD1C, ALG11, IVD, RAB31, VTN, TSPAN9, NDUFA12, TMEM63B, HSPD1, GNPAT, SLC16A3, AIFM2, SEH1L, NDUFAF3, TRUB2, ERGIC3, COL4A2, PARL, CD151, FAM20C, KIAA2013, BCAT2, LARS2, LAMTOR2, SPPL2B, B4GAT1, TMED5, DHRSX, TTC17, EMC9, EPHA4, VMA21, SURF4, PLGRKT, SLC25A16, AIG1, GDPD1, ANKRD39, RBM14, RDH11, LNPK, UQCRC2, VDAC3, CYP1B1, TREX1, NRP2, ME2, ALG6, ANO6, PKD2, SCAMP4, MGAT4B, DPY19L3, TMEM231, HMGCL, STT3B, CAPN2, AFG1L, TGFBR2, EXD2, COA3, TPR, SBSPON, ACADVL, POM121C, DECR2, NUDT19, SLC6A9, PXMP2, CALHM5, PCDH10, SLC39A14, LRPAP1, CDC20, NSUN4, KPNA4, ANTXR1, VMA22, OSMR, CAT, SNU13, LYN, ARL6IP5, B3GAT3, TMEM59, ATP6AP2, TRMU, ABCD1, TMEM222, VPS18, PANX1, CLPTM1, PNN, KRT19, MRPL11, COQ6, AHSG, MYADM, MRPS35, AARS2, IMMT, MRPL17, ATP2A2, CROT, SAFB2, DCN, MRPS2, PLAUR, TUSC3, POSTN, MCU, SEMA5A, EPHA2, HYOU1, NME6, MYO19, WDR87, NDUFAF7, COX5A, ARL8A, HLA-A, GIPC1, CYC1, SHCBP1, AIFM1, CD9, FGFR1OP2, LRPPRC, MRPL18, ROR2, TRAP1, SLC75A1, NADK2, PRNP, ATP13A1, MMP2, PRRT3, CHCHD6, SLC12A8, MMP1, SDF2L1, LAMA5, SCAMP2, RAB6A, IKZF2, PXDN, ATPAF1, F2, PEF1, OSTC, ANAPC1, NOA1, VAPA, B3GALT6, CLDND1, NDUFA7, PIGT, COMT, EHHADH, FAF2, APOC3, SYT1, CD274, HSPG2, PYROXD2, NT5DC3, ABHD5, MRPL16, MLYCD, HS2ST1, CRELD2, TBL2, SQSTM1, SLC30A9, RAP2C, NDUFS7, THOC5, GINM1, FNDC3A, ANXA8, CES1, ALG10, HAUS3, EMC7, LAMC1, EMD, HK2, NT5E, JAK1, AGK, GRPEL1, PACC1, KIF22, ABCD3, FBL, CYBA, ATAD3A, EGFR, TST, MCUB, GSTZ1, GPR176, TMEM87A, GFM2, LMF2, CDC27, CHPF2, MPZL1, TMEM131, THEM4, RAB2B, GTPBP10, HIBADH, TSFM, COL13A1, TSPAN14, RAB12, GPC4, PCYOX1, LACTB, MAGT1, KIF20A, SMARCC1, LAMP2, STBD1, ZC3HAV1, ITGA4, CSNK2A3, CD46, ACADS, ARHGEF6, B2M, PRDX3, HSCB, IGF2BP3, ERP29, RAB24, ZDHHC17, MDH2, SEC14L1, EDIL3, NUP214, JAGN1, CLSTN1, TMED9, CORO2B, TNC, FLAD1, RAB23, KIF2C, COL6A1, ATP5PF, PRC1, MRPS7, LDLR, ANKLE2, VCPIP1, ALG13, BACE1, TIMM29, MLST8, PRDX4, CDH13, MBLAC2, CEP192, MRPL44, TK2, FLOT2, SRRM2, MRPL12, MRPL15, AK3, EXOSC6, NDUFB4, NUBPL, TFRC, MRPL22, UQCC1, AASS, TMTC3, PDIA5, PCCB, FAT1, RHOG, RALB, MBOAT2, CPNE7, NDST1, STX18, GTPBP6, TMEM41A, SHMT2, SUN1, MRPS31, ATXN3, CLN6, REEP5, HNRNPM, YIF1B, TNFRSF10B, EIF4EBP2, GRSF1, SCP2, SLC25A20, MANF, CYP20A1, TMED4, GLMP, MRPL43, BCL2L1, ALG8, TOR1B, EDEM3, B3GLCT, MACROH2A1, SUMF2, MYH8, RAB21, THBS3, ECE1, SRPRB, DNAJC5, HACD2, MYO1D, AK4, ADCY3, RAB35, MRPL38, STRN, COX4I1, PHF1, LUM, ATP6AP1, ETFA, TMED10, SSR1, MTIF2, PDHX, TGFB2, HNRNPH2, PLOD3, ECM1, MYL12B, ATP2C1, MCCC1, TGFBR1, ERLEC1, NUP43, SLC23A2, ALDH6A1, PMPCA, SLC35A2

Column: 41551_2025_1584_MOESM3_ESM.xlsx-Table_S2-2-Unnamed_1
Genes (1869): BIN1, RNPEP, NUDT4B, PPP2R5A, MAP4, COL1A2, ACBD6, AFTPH, WDR44, MSH3, PIK3R2, PUF60, SMARCA1, CRK, CMSS1, CUL4B, GMPPB, MSN, GAPVD1, RPF2, UBE2S, ZNRD2, PSMA6, ARIH1, EPM2AIP1, L3HYPDH, ZNF609, EWSR1, CPSF1, PABPN1, SRSF11, CHORDC1, SH3PXD2B, MAP1A, ARMC1, PCMT1, AIP, SEPTIN10, KIAA0930, TBC1D4, PAFAH1B3, GDAP2, RPL3, DCTN3, DHX16, GMDS, BZW1, SKP1, MAPKAPK2, RPF1, NMRAL1, SMG9, GTPBP4, ERBIN, SMAD4, PPIP5K2, GSTP1, MLLT1, SUGP1, LIMCH1, CMPK1, UBXN6, UBR1, CUX1, STK4, ARPC2, YAP1, SPDL1, ADI1, DYNC2H1, SEC23A, BCAR1, MPI, SRSF3, YWHAH, LMNA, ARHGEF2, CTH, RPL26, DDX19A, HMGA1, RNF214, HDAC2, NEO1, FLYWCH2, CAPZA2, E2F4, PAICS, NECAP2, CSDE1, FBXL8, LLPH, S100A13, VPS33A, ATG7, RIMOC1, ZNF326, SPC24, CNOT12, SUPT7L, TSC1, CDC37, RIPK1, G3BP2, CTNNA1, SGTA, AP2A1, HOOK3, CAST, RPS25, GGPS1, HSPB1, PMVK, NIF3L1, LTV1, MRFAP1, FLNA, PLA2G15, PPIA, CARS1, APBB2, NARS1, PDPK1, ZYX, CDK7, BTAF1, TCF25, FARSB, CTNNBL1, SRGAP1, NOC3L, DPYSL2, CARMIL1, SAE1, BPGM, MTHFD1, SYNC, SULF1, SCRN1, ANKMY2, EIF4A1, SRPK1, AARSD1, MCM2, ABCE1, CCDC6, IPO9, PFKFB3, DNAJC8, SGSH, VIPAS39, STK38L, TUBA1B, TAB1, NIBAN2, MAN2B2, OTUD6B, RANBP3, TXNDC9, MAP7D1, PRAG1, MTAP, NUCKS1, GSDMD, UBE2D3, DNM2, YKT6, CDAN1, SNRNP70, ABL1, FAM120A, YBX1, PCYT2, TUBB2B, GTPBP1, RPRD1B, GSPT1, SMAP2, RABGEF1, PSMB3, PPM1A, RPS6, SHPK, OGFR, EHMT2, ZC3H15, CCDC124, PLEKHA1, DKC1, PPA1, ETNK1, SMYD2, ZNF593, RAD21, SPAG9, RPL7A, NPM1, SIAH2, STRN3, SRSF1, SEPTIN8, HOXC8, DCUN1D5, PPP1R12A, PICALM, PAF1, NUTF2, AK2, VAT1, NAE1, GTF3C5, RRM1, DCPH1, SF3A3, CDC42EP2, LSM12, DPH5, PPP3CB, SYNPO, TRA2B, CASP7, HTATSF1, RAB3GAP1, PDZRN3, QPRT, FBXL18, MINDY3, LIN7C, COMMD4, MYCBP, PRMT3, SNX5, PLRG1, FNBP1L, PGM2, SMNDC1, WBP11, KHSRP, UFC1, WASF2, TRAPPC4, HLTF, FASN, TXNIP, PCYT1A, RBM10, IST1, GCLM, ZNF22, ARFGAP1, DYNC1LI2, WDR70, PAFAH1B2, RBM3, TBC1D9B, SCFD1, GNPDA1, UBE2G1, TCERG1, NCKAP1, GMPS, GRB10, PALM2AKAP2, RRP8, API5, CSK, PCOLCE, SEC24A, PFN1, PFDN1, PSIP1, OSCP1, NAA25, FBXO30, MPHOSPH10, LARP6, NUMB, ANP32B, RCOR1, METAP2, ANP32E, PPP1R13L, SNX9, RRP1B, TCP1, EDF1, TWF2, ACTL6A, PPP1R2, AXL, EMG1, BUD23, CAPZA1, SIN3B, PWP2, DPF2, IKBKE, SPIN3, SRP14, NEK7, EZR, MAPRE3, ARFGAP2, RPS7, RHOBTB3, RPLP2, PSMB10, NPM3, CGGBP1, PBDC1, TRIM26, BCL10, RNF31, CPSF3, EFL1, USP24, PWP1, GLO1, WDR41, PCBP2, IPO11, ASCC1, CCT2, NOP56, PGM2L1, AHCYL1, MAPK3, TRMT2A, HGH1, PIP4K2A, PRIM1, TANGO6, NOP14, MYD88, COMMD2, DUT, CHCHD2, GGH, TSG101, IWS1, ATG16L1, PRDX6, PRMT9, HEBP2, TTC38, DDX46, UTP18, ZSCAN12, AGO1, DPP3, GMPR2, NCOR2, NOP2, UBE2H, MICAL1, RPL31, TAF15, VPS28, CAPZB, PRKAB2, EIF3J, RPA1, TSLIG3B, MNT, GYS1, NXN, GPX4, DDX1, UBE3C, MED4, CDK5, BOLA2B, BLOC1S1, CERT1, TALDO1, DNAJC21, TKT, DCK, DBR1, GET4, MYO9B, ANKRD13A, BAG1, PARG, HAT1, CAPRIN1, DDX24, RSBN1L, FAM114A1, MRI1, ISOC1, COMMD6, GAPDH, TP53I3, DCTPP1, MAPK9, EED, CD2AP, MEX3A, MEIS1, RBFOX2, GTF2E1, SYNJ2, PELO, USP13, TBC1D1, HPRT1, ARHGAP10, CKAP5, AKAP13, SF3B5, ACAP2, QNG1, UBE2R2, SEPHS2, TIPRL, MICALL1, NUDCD1, PLEKHM1, CACTIN, SLX9, NSMCE4A, CLUH, GTF3C4, CHCHD5, OGFOD1, RUFY1, MTR, APOB, SCYL1, DCLK2, VPS26A, CAB39, C10orf88, UPF2, HSPA12A, WDFY1, RAN, PSMA5, SHC1, AP2M1, QRICH1, FAF1, VASN, ZZEF1, IARS1, SNAP91, PDXP, JPT2, WDR43, UBA3, BUB3, AKAP12, SMAP1, ZFYVE16, RIPK2, UBP1, TPM1, TAF6, SH3KBP1, ASB6, PSME1, LSM1, PCM1, LIMA1, C1orf122, TRIP6, ZWILCH, GIPC1, PPP2CB, PYGB, CSTF3, PSAT1, STMN1, AKR1A1, TNKS2, CPPED1, MAT2B, FBXO4, SSU72, YBX3, MAK16, DDX47, NAP1L4, ATG2B, TES, EHD3, COPB2, ENAH, FILIP1L, TIMM8B, CRABP2, EGLN1, SORD, ERCC4, ANP32A, DPCD, USP15, SNRPB2, RNF25, NTAQ1, CASTOR2, CDC42EP4, ROCK2, ARB2A, RPL27, RPS12, CYB5R4, PSMD9, S100A4, TBC1D2, ITPA, EIF5A, MTPN, EFHD2, METTL3, SRCAP, ANKFY1, EIF5, RABL2A, DDX31, CDC42BPB, NT5DC1, NMT1, RPSA, NOC2L, TSEN15, PFDN6, SNRPA1, FRG1, WASHC2A, MEST, TMSB10, RNF213, ITCH, CCT6B, MAP3K7, STAT2, DIAPH1, SYDE1, RPL17, HSP90AA1, LUC7L3, ADSS2, MCC, HMGCS1, UBR7, PITPNB, RPL10A, ZNF622, RPS11, STK26, PTK7, ALKBH5, COPZ1, PAK4, USP19, TBCB, EXOC6B, HDDC2, NOL3, NAA50, HNRNPH3, PAIP1, EPS8L2, RSL1D1, VTA1, LDHA, CHEK1, NES, RPS4X, PPAN, GOLGA3, TUBB6, AHSA1, CCDC85A, ADCK2, GLMN, OLA1, SF3A1, POLR3D, NACC2, TRAPPC10, ALDOC, DDX49, VPS52, MTSS2, SUZ12, DPY30, PDAP1, PXN, POLR2I, TTC5, LIG1, TRIM22, EIF3D, STXBP5, JUND, ICAM1, UBR3, RIPOR1, HSPA2, SHKBP1, TJP2, CCDC97, NUDT5, MED16, TJP1, HIKESHI, USP8, UBE2K, LMOD1, AKT1, ZEB2, GAMT, ZCCHC10, CPQ, ARID1A, UBE2O, TUBE1, PRDX1, MB21D2, STAM2, PEBP1, CFL1, TBC1D13, TGFB1I1, MVB12B, GSTM2, NDN, LSM14B, MCRIP1, NQO1, FLNC, NUCB1, AGFG2, SRSF5, MALT1, ENO1, MTFR1, NOB1, ATXN10, SEC31A, CDR2, ARHGAP21, GSTO1, MAD2L1, POLR3B, TPRKB, BRCA1, ARSA, UBA6, TAF10, TFCP2, UBQLN4, DDX23, NAPG, RCC2, PTBP1, PIP4K2C, ZCCHC8, RPP40, BCL7A, PYM1, TIAL1, FAM114A2, CZIB, DCTD, PDCD6IP, ZNF830, MAGED1, PSMD3, USP14, ARPC1A, AGO2, GCN1, RAD23B, INTS3, S100A16, SND1, TTN, OTUB1, SRSF2, PPP2R5C, CREBBP, TWF1, PPP2R2A, USP39, DDX10, TOM1L1, TAX1BP3, BCAT1, IDI1, CAP2, STIP1, RPL34, TRAPPC5, NUCLEOLIN, GON7, MTRR, MAP4K2, PGLS, DDB1, ASL, ZGPAT, PPID, CHD4, USP10, COPG2, RABGGTB, ETF1, PDXDC1, MORC3, PDLIM4, EIF4E2, SLK, PMM1, MVB12A, ARPC4, KIF21A, PLCB1, DHX15, TAGLN, PIN4, PUS7, FDPS, GLRX3, CLIC4, G6PD, CARM1, C1orf50, COL2A1, ZNF654, PIP4K2B, CSRP2, DRG1, NOL9, TKFC, ANKZF1, DCPS, ARPIN-AP3S2, PFKL, EIF2A, PRKACB, LENG8, PKN1, CCT7, PLEKHO2, ALDH16A1, RPL36, SMARCA2, ARMC9, SPG21, RXRB, POP1, KLHDC8B, HSPA1B, FARSA, PCNA, BNC2, COPZ2, PGD, PRMT1, DNAJC2, AP1G1, NAA40, UBE2L6, PTGES3, PITHD1, CTSZ, USP48, COTL1, KATNAL2, APEX1, FADS2, THTPA, MED29, PDXK, RPL38, PPP3R1, TOM1L2, LEO1, GOT1, FAM50A, CASP3, GLTP, CNN2, SYAP1, ATP6V1A, FIP1L1, FTO, AASDHPPT, CCS, CCT3, SH3GL1, DOCK11, CCT8, RBM28, USP9X, PLXDC2, H1-10, RFX1, AKR7A2, XTBD1, ADRM1, NRF1, VPS50, RRP7A, RBM4B, SRRT, VPS25, BAIAP2, ACACA, ILKAP, SMG6, PES1, CHAF1A, UBLCP1, EEF1G, PPP1CA, ST13, RBM12, SSB, CCNH, TRIP12, PSMG1, DLG3, RIOX2, ATP6V1G1, DAZAP1, TIGAR, RPL7L1, NME7, FABP5, HMGB3, WASHC3, CLTA, NKTR, NUDC, SNX3, HELZ, PAPSS2, UTP14A, CTU1, GNS, MRPL33, FKBP4, ZNF428, POLR1A, TTC4, DENND5A, PRPF4, LCMT1, TSLIG3A, CKB, RPL21, TAOK2, TTLL12, PPP1R9B, RPS14, SMARCE1, HDGF, AAR2, TTC9C, IK, SNX1, EIF3G, RPS6KA6, RPLP0, CUL3, DYNLL1, ANKHD1, IPO4, UCHL1, ROBO1, NASP, LSG1, FARP1, PFN2, ACP1, MBD3, PACSIN3, TBC1D7, LTA4H, RRP9, DPP7, SUMO1, TSR1, GNPDA2, NCKIPSD, NDOR1, PRDX2, MRTO4, DDAH1, SEC23IP, RPL19, RGP1, CDC40, DNAJC9, TBCC, GALE, CLASP1, VPS37B, DYNC1I2, CSNK1D, MON1B, UBL4A, EXOSC1, COPS2, SEC24C, KLHL42, ABHD14B, PLCG1, TNS1, OGFRL1, GTF2F1, CDKN2C, KIFBP, TRMT6, PARP1, PGAM1, UNC45A, IFT88, PRMT5, MOCS2, PYCARD, GSS, HNRNPD, POLA1, RPL23, COPG1, LTN1, PITPNA, PPP1CC, ACTA2, IDH1, ERCC3, CAND1, WDR55, RPL23A, PCBD1, TP53RK, SH3BGRL3, CFAP20, NADSYN1, PLIN3, EFTUD2, IL1B, AATF, SCRN2, IFT172, CALU, ARHGEF1, EEA1, CDC5L, UTP11, EEF2, ATIC, ABCF1, PCLAF, PSMD2, UCKL1, HSPB6, SAAL1, MKRN2OS, TXNDC17, COMMD5, CMBL, GRK2, AAMP, GALM, DIP2B, DRAP1, RPL35, SEC13, AIG1, UBE2L3, ASF1B, MCMBP, ARL3, CHTOP, XYLT1, NUFIP2, HNRNPU, VAV2, CETN2, IPO13, TAF9, EEF1B2, RPS19, C12orf43, PSMB2, GRWD1, CHMP3, NCAPG, GPSM1, ELP3, VPS4B, YWHAG, XRCC5, HEATR3, KCTD9, TDP2, GIT2, TXNRD1, FKBP3, SUN1, CHMP5, ATE1, BYSL, SIL1, DNMT1, CTPS1, SARNP, MDP1, COPA, SH3PXD2A, VBP1, PPP1R14B, DBI, SMARCAD1, NACA, CBX5, USP32, DNM1, CUTA, CUL5, CAMSAP2, PPP1R7, PSMA3, TRA2A, EPN2, RC3H2, PHOX2B, HDHD2, DERA, GALNT10, MYG1, RPL14, PSPC1, SMU1, COA4, ALAD, UBL5, FNTA, HBS1L, COL5A1, RPS2, GPATCH1, CROCC, RBM19, FOSL2, STK10, AP2A2, ALDH1A1, HARS2, EYA3, BASP1, CCT4, GDI1, MANBA, NPEPPS, AP5Z1, FN3KRP, MED15, MVD, THOP1, PPME1, AKR1B1, PYROXD1, GTF2IRD1, PDLIM5, HP1BP3, MORF4L2, CFAP298, PSMA4, VPS26B, CALD1, SESTD1, TMIE, ISG15, SYNCRIP, SYNPO2, SRXN1, LSM5, HNRNPDL, NANS, NT5C, WDR1, MATR3, LYAR, RPS24, DAB2, NUDT16, HTT, HGS, RPL22, PNPO, DDX18, NAA15, NUBP1, INO80, SEPTIN2, AHNAK, USP5, SNF8, VAT1L, GSR, CORO1B, FSCN1, ZC3H18, SFPQ, RPS9, PRPF31, ARFIP1, MDN1, RACK1, CDC42EP3, CLNS1A, FAM120B, PLEC, HMBS, OSTF1, UTP25, PAPOLA, UCK2, TRAPPC2B, ASXL2, SNX27, RPAP3, RPL28, CRTC1, BLMH, IVNS1ABP, ATP6V1C1, POLI, HSPA1L, SEPTIN7, ZSWIM8, NPEPL1, UBE2N, RRP15, DDX27, HINT1, ARAP1, UBE2Z, ARPC5, RPL29, AGAP3, SCRIB, GNL2, DUSP12, TSC22D2, YTHDF3, ARPC5L, TIMM13, WRNIP1, SETSIP, EPB41L2, GOPC, CTBP1, TOP1, TMA16, UTRN, FOXO3, RPL18, XPO7, IAH1, ADCY2, NEK9, CMTR1, CPSF6, BSDC1, EPS15L1, C7orf25, TAGLN2, TUBB, CHMP2A, ZPR1, MBNL2, RPS15A, FAM177A1, OSBPL9, RABL6, STAM, UBL7, SNRNP200, TRIM25, SIRAL2, EEF1A1, PDIA4, PPM1G, MAP3K4, NUBP2, MIGA1, DRG2, TXNL4A, SUPT16H, SUB1, MPG, JPT1, SERBP1, CSE1L, MINK1, TSN, DDX60L, DYNLRB2, KANK2, RPRD2, ANXA10, SNRPD3, IDE, CNOT7, UBE2I, LMCD1, SFSWAP, PPIL4, YWHAQ, RPUSD2, LANCL1, THYN1, DHPS, ACOT7, MAP2, ZNF598, VRK1, REXO2, TARS1, KLHL20, PFKM, RPS16, MRAS, SH3BGRL, PFDN5, C11orf68, ISYNA1, RPS23, CLIC1, CAPG, MYBBP1A, USP47, DHX8, NONO, YLPM1, KDM6A, STK38, SIK3, TPI1, G3BP1, PEPD, FBXO22, COL4A1, TNPO3, POP4, SNRPD2, HS1BP3, NADK, NANP, PRPF3, CBL, EEF1D, INPPL1, RBM27, RPL18A, WRAP53, SIPA1, NGLY1, RFLNB, TUBB3, OSBP, ARFGAP3, SMC1A, MPP1, CSNK1A1, SSNA1, PSME3, PSMB6, PPM1B, LSM3, UBR4, RPS13, DDAH2, ACAT2, UAP1L1, TPT1, TRIM16, PGP, FSD1, PRCC, PLS3, CXXC1, SNX7, CTR9, NPHS1, DVL2, NELFB, MAP4K4, SNX21, LSM14A, ACY1, XRCC6, NCAPD2, MARCHF6, EIF1B, SMYD5, FKBP1A, POLR1B, PPP5C, SRPK2, AAK1, RSU1, LIMK2, RPA3, EXOSC7, HSPA4, RBM25, TXN, UBE2C, SYNRG, FLNB, PPIE, PDLIM7, TLN1, TXLNG, FGF2, UBXN7, RPS6KA3, MTMR9, BORCS5, ALYREF, PA2G4, RBM39, SUGT1, PGK1, SF3B3, STXBP2, TGS1, NUCB2, SORBS3, RPS10, GALNT5, CARHSP1, PPP2R5D, BTF3, TLE3, PHF14, DPP8, LRCH2, RPL4, CAP1, EPS15, LRRC41, PRRC1, MZT2A, RANBP1, IRF2BP2, CLIP2, RRP12, PSMD1, ZC3H7B, GPKOW, GBE1, ARHGAP18, ACTR1A, LASP1, PHLDB1, SNRPD1, EIF2AK4, DSE, RASA1, GLT8D1, NOP58, ZNF638, LSM4, MRPS15, RPP38, DBNL, NT5C3B, RPL24, PSMB4, SELENOH, ABR, IFT56, LAMC2, EML3, DNPH1, PMF1, RAD54L2, BRD4, UBE2A, HSPBP1, COMMD9, TRIP4, SNX8, VPS51, SRM, ADH5, SCYL2, HSBP1, HARS1, ATP6V1D, PFKP, EXOSC9, SEPTIN6, LMO7, GNE, SRA1, COIL, PGM1, RUVBL1, WDR4, UBE2M, GRB2, AGFG1, PTGR1, HSPB7, TBC1D22A, PSME2, TSR3, RPS19BP1, RPL8, TSC2, TBC1D8B, MAGED2, IMPACT, LGALS3, MAPK12, NSMAF, ACTR3, RBBP7, ARHGAP17, RTF1, SWAP70, AP3D1, WDR77, CDKN2A, PFDN2, COMMD10, YWHAE, RELCH, RPLP1, PHLDB2, PAXBP1, UBE2E1, ENO2, PRKAA1, ENOPH1, NHLRC2, SSH1, PRRC2A, DFFA, UBA2, KDM5A, SCAF4, NEU1, SLC75A1, RPL32, GSE1, ATG3, CWC22, EIF1, SF3B2, SBDS, POLB, EIF5B, TRMT61A, DIAPH2, TCEA1, SELENBP1, CBR1, PTK2, RPL7, ANKRD17, SDF4, TUBB4B, DDX54, SLC43A2, PGM3, ADISSP, DALRD3, SART3, ELOB, COL11A1, UBE2Q1, TFG, BLVRB, GPI, GSPT2, PSMD5, METTL26, SCOC, NTAN1, BABAM1, DAPK3, RILPL1, IMPA1, CWC27, GGNBP2, SARS1, SHB, BIRC6, BAIAP2L1, CUL4A, LZTR1, CLINT1, PNO1, MTREX, EIF4B, MAP2K4, NIFK, LLGL1, RAP1GDS1, FOXK1, DNAJC17, OXSR1, INF2, CHMP1A, CBS, RUVBL2, CEBPZ, HM13, STK25, GM2A, TRIM21, TIMCC, NAMPT, SCAI, ARHGAP1, EIF2B1, EIF4A2, KAT7, ARHGAP26, UBA7, SH3BP1, SNX12, NUP37, NCS1, SPARC, DAXX, SRSF7, RPS3A, PPWD1, IPO8, LSM8, RAF1, PPCS, NCBP1, RPL37A, RPS8, ZYG11B, YWHAZ, MTMR6, GPS1, LRRC40, DNM1L, PSMB1, CMAS, CDK2, DPH2, NAXD, IRF2BPL, HMGB2, OGA, CCT6A, POFUT4, NUDT21, PTPN12, IPO7, ARHGDIA, DCAF13, PRRC2B, SCLY, CLK3, SOS1, MARCKS, PRPF38A, PIP5K1C, RBBP4, TSPYL5, PAAF1, PXK, SKIC8, NHSL1, ELP2, COX16, DDX52, OSGEP, ADK, ANKRD52, APEH, TRIP10, OGT, DPYSL3, WASL, NPLOC4, PPP6R1, NNMT, MAT2A, PRIM2, EEFSEC, HDAC1, DUS1L, CCDC25, RRP1, VCP, NAF1, PYGL, VIRMA, DIMT1, UBE4B, CUL2, PREP, TSPAN9, F8A2, ARPC3, LXN, PSMB8, GTF2H2, PACS1, POFUT2, DUSP3, SEC24B, SPECC1, MARK3, DDTL, PPP2R1A, WDR6, TXLNA, CALM3, BICD2, LDLRAP1, PPM1F, XPO5, ASCC2, CCT5, GIT1, NGDN, NR2F2, GSK3A, NME2, ALDH1A3, KLF16, NOL10, QDPR, TSNAX, CHMP1B, RPS18, LUC7L2, WDR82, SLC4A1AP, CCAR1, KIF3B, SETD7, RPL6, DEPTOR, DYNLT1, ZNF207, HSPH1, SPIRE1, RMDN1, GALNS, PDCD5, FERMT2, SMG5, NEMF, HNRNPLL, PSMA7, ASH2L, PSMB9, PRRX1, NEFM, ME1, CRYZL1, CASP6, TYMP, TPM4, CHD3, TP53BP1, SYNE1, BCCIP, DDX39A, EIF6, RTRAF, TPP2, CDK11B, ACTN1, NFATC2IP, UVRAG, PPP1R8, SH3GLB2, PSMB5, EPN1, PARVA, DDX42, PAXX, FBLIM1, PPAT, TAOK3, SLC37A3, WARS1, ARHGAP35, ACYP1, YARS1, HELLS, CDK4, DSC2, SEPTIN9, RFC1, PDCL3, CCNL2, YWHAB, RAPGEF2, GSK3B, TRAPPC3, RBM34, CBR3, DDI2, AGL, STRADA, AKAP8L, EIF2S2, TTC39B, NAV1, AACS, PRKACA, PSMG2, PABPC1, MDH1, NHERF2, EHD2, SRSF4, PDCL, RTCB, RPL27A, NSFL1C, ERF, SNRNP40, SCRN3, HGFAC, PHAX, DNTTIP2, PLCB3, CDK9, GSTM3, ZEB1, MAP1B, SYT6, VAC14, FDFT1, RPL5, NUDCD3, SRSF10, GRIPAP1, RSPRY1, EML4, UEVLD, CIC, JCAD, SH3GLB1, CTNND1, FAM117B, POLR2A, CEP250, BRIX1, CDV3, OAS3, TBL1X, NOP53, NUMBL, MED20, FKBP15, VASP, ARF1, GBP1, PARK7, UBQLN1, COMMD8, PPFIBP1, ARCN1, DTD1, SIRT2, SACK1D, ADIRF, MALL, EVI5L, IBTK, AKT1S1, DDX21, INTS9, TBCD, PPP1R21, QARS1, TRAPPC9, KHDRBS1, SNW1, TUT4, CLIC3, ACTN4, COMMD7, TCOF1, PSMA2, CIRBP, ACBD3, STRAP, SCPEP1, UFD1, AP1M1, ABCB11, PTPA, HSP90AB1, RBP1, SRRM1, MCM3, SF1, PLPBP, CNN3, RPE, SKIC2, BPNT1, SSRP1, PSMF1, NRBP1, BAZ1A, TRIO, TERF2IP, NUDT15, MED1, BCAM, EIF2B5, WDR48, KDM1A, RAD23A, CTHRC1, DHX36, TRIM28, NUDT1, NAGK, CC2D1A, STAU1, UFM1, SNX15, ESS2, NFKB1, MAGED4, PACSIN2, CEP135, NOL7, PPP6R3, TRIAP1, XPNPEP1, CIAPIN1, RC3H1, HNRNPAB, STAT6, GDI2, AKR1C2, TYMS, VPS35L, AP4S1, WDR45B, NOP9, JUNB, HDAC7, ALDOA, CHMP4B, SZRD1, TIMM8A, METTL14, RNPS1

Column: 41551_2025_1584_MOESM3_ESM.xlsx-Table_S4-Unnamed_1
Genes (198): CTDNEP1, YBEY, PNPT1, AFG2A, MTMR14, DIS3L, ENTPD4, ITPA, DDX5, ABHD16A, SPG7, SARM1, SPCS3, MOGS, LNPEP, LONP1, TOR1B, PDE12, MBD4, NT5E, NUDT16, ADAM15, PUDP, PTPN9, SEC11C, INPP5K, IDI1, MIPEP, MTHFD2, PPP4C, ADAM9, NLN, FAHD2B, LYPLA2, EXOG, MAN1A1, RIDA, PLAT, AFG3L2, DAGLB, FAHD1, HINT2, DCP1B, ATXN3, MRPL46, PITRM1, PNPLA6, NDST1, ABHD6, AMDHD2, GDE1, DCP1A, ADAM10, PMPCA, VPS4A, ELAC2, NDUFAB1, PDP2, PSMC4, SACM1L, HM13, TREX1, ADAMTS4, PTPRK, YME1L1, RNGTT, ACAA2, LYPLA1, RRAS2, EXD2, DDX17, VCPIP1, BPNT2, PLPP3, SPPL2B, PNPLA4, RAB10, EYA3, ADAMTSL1, SEC11A, EDEM3, ATP6V0E2, USP24, ABHD11, NUDT1, OARD1, MAN2A1, ACOT13, EIF4A1, EIF3F, ACOT1, AGMAT, MBLAC2, THEM4, PON2, SMPD4, FASN, EPHX2, TATDN1, TRHDE, FEN1, F2, MAN1B1, OVCA2, CAPN5, CES1, ZMPSTE24, UFSP2, DDX20, DNASE1L1, DDX56, GTF2F2, FUCA2, NTAQ1, PLPP6, SUPV3L1, DDX28, G3BP1, RHOT1, MGLL, ADAT1, DHX32, VDAC2, PMPCB, ABHD12, PGAM5, PIGK, PPA2, SENP6, NT5DC3, ACOT8, DUT, ALG13, TOR1A, UBASH3B, GUF1, AIG1, RHOT2, ATL3, SLC25A16, ECE1, EIF2S3, SMARCA5, APOBEC3B, NOB1, ATL2, ABHD10, PNKP, PTPMT1, ACOT9, HMCES, DHX40, MRPL44, HELLS, PPP6C, MFN2, CLPP, CHD1L, ENTPD7, CNOT7, MRPL58, MCM4, PRSS23, NT5DC2, GDPGP1, MAN2A2, MMP1, PRDX5, ERCC6L, NCEH1, PTPN1, METAP1, DIS3, NUDT19, CAPN2, AQR, GLMN, HAGH, PPP2CB, RHBDD1, PSMC2, PSMC1, ACOT7, DHX33, MCM7, APOBEC3C, MGME1, NAGPA, MMP14, XPNPEP3, PPTC7, MCM6, ENDOD1, MCM5, VPS4B, EXOSC10, RAB5A, PTRH1
